Source: Rummagene, which extracts columns of genes from supplementary tables. Genes are given as human symbols even where the study used another organism, and not in the table's order.

Genes (18): CLIC4, TDRD6, PGAM2, GPX4, ASF1B, ARPC5, ZPBP, CTNNB1, RDH11, SEC23IP, PIN1, ODF2, PGK2, RBMXL2, LMNA, DLD, ROPN1L, HSPA2
Column: Table_1.DOCX-0-Gene_name
Caption: replicates were included in the qPCR analysis. Specific primer sequences are listed in the **Supplemental Table S1**  Click here for additional data file

Paper: PMC9334778
